Paper: PMC9763681
Gene lists read by software from the paper's tables and supplementary files (Rummagene). Names were converted to human gene symbols, whatever the organism studied; row order is not kept.

Column: main.nxml--Gene_names
Caption: of 30%, 50%, and 70% matching to the KEGG database were retrieved by Perseus (**Table 1**)  Cell cycle-related protein expression levels for the three confluencesBUB3ORC5RAD21BUB1BCCNB2CDK1CDK4PCNACCNB1CCNA2CDK2MCM3YWHAQCDC27YWHABSFNTTKMCM4MCM5MCM7CDKN2AMCM2GSK3BCDK7CCNHPLK1YWHAGYWHAERBX1YWHAZSKP1PRKDCCDK6YWHAHEP300CDC16MAD2L1SKP2ORC2SMAD4HDAC1CUL1MCM6SMC1ASMAD2STAG2HDAC2ANAPC1ORC3CDC23ANAPC7ANAPC4ANAPC2SMC3MAD1L1
Genes (55): PRKDC, CCNB2, GSK3B, SMAD2, HDAC2, CCNA2, YWHAZ, SKP2, MCM7, CDC27, ORC2, SMC1A, CDK1, MCM3, SKP1, ANAPC7, RAD21, MCM2, CDC16, YWHAB, MAD2L1, CUL1, ANAPC4, CDK7, CCNH, CDKN2A, YWHAE, MAD1L1, SMC3, SFN, YWHAG, ANAPC2, STAG2, SMAD4, CDK2, BUB3, RBX1, YWHAH, MCM6, CDK4, CCNB1, EP300, CDK6, MCM4, HDAC1, PLK1, YWHAQ, ANAPC1, PCNA, BUB1B, ORC5, ORC3, MCM5, CDC23, TTK

Column: mmc1.xlsx-Sheet1-Genes
Caption: Multimedia component 1
Genes (2369): GOSR2, MGST3, SRSF3, SRSF5, PPP1R13L, SPNS1, PDCL3, COASY, CAB39, VSX2, TIPRL, CNIH4, SF3B4, OARD1, UBR4, NCALD, EIF3M, GSK3A, NDC1, TSSC4, PON1, RBP2, YJU2, IDE, GNL1, NDRG3, ANLN, PTMA, ACTB, DHRS1, MICU2, MYO1C, MSMO1, DKK1, MRPL58, SHPK, ARMC8, QKI, AP2A1, SF3B6, SCRIB, BIRC6, HMGCL, CDK2, NFS1, DRG1, MANF, ARSA, CHID1, SEPHS2, NUP62, SNF8, LMF2, MTDH, SFXN1, TPX2, LMCD1, NCBP1, EPCAM, EHMT1, PCBP1, SYK, DDX46, PPIH, YKT6, ACLY, CUL1, ANXA7, SART3, SF3A3, NCEH1, MYEF2, WASF2, FOCAD, CHDH, SNX27, VPS28, UGDH, RBBP5, DTD1, MYH10, BACC1, FKBP3, CLIC1, ABCE1, CAP1, ACAA1, PSMD4, NRF1, ELP2, PLRG1, GPD2, WDFY1, G3BP1, GSPT2, SRSF2, UMPS, SAAL1, HACL1, NRBP1, BAZ1A, XRN2, HADHB, F11R, HERC4, SLIRP, TAMM41, RRAS, SCYL2, TMEM9, FKBP2, SLK, GMPPA, CALU, ATP5PD, TTC9C, EHD1, RRP8, TACC3, MAP1S, THEM6, RHOA, GPX7, NEDD4, UBE2N, HNF1A, LRWD1, BCR, VNN1, MFN1, TAF6, MGST1, NEDD1, CAPG, GID8, ITGAM, GSTZ1, DDB1, IREB2, RCN1, HINT2, BRAT1, NIP7, LLPH, CALM3, TMED9, IVNS1ABP, CKAP4, ACOT1, KHSRP, THOC6, POLR2B, TDRD7, XRCC6, THOC2, EEF1G, UTS2, NEURL1, PROM1, SPECC1L, COX15, PWP1, CPSF4, TWF2, ARAP1, DRG2, ODAD1, MTREX, ELP1, TPP1, NUP58, NAA35, LPIN2, ACTN4, SELENOH, HGH1, SF3B2, IL3RA, IKBIP, RAB35, NGDN, LAD1, SARDH, RCN2, IRGQ, SMAD4, CNOT9, SDC1, GFPT1, FKBP4, DPM1, PSMD9, OCRL, ATP5ME, MED17, APOE, TBCD, MORC2, VBP1, SPCS1, CCDC6, TMED4, SKIC2, RBBP7, ZYX, CPT2, NOP58, SGTA, UCHL1, NOMO3, MTHFS, SPHK2, CEBPZ, MMS19, CZIB, LASP1, AP3M1, RHOB, POLR3C, CDC16, SYPL1, RNF20, ACSL3, DECR2, SMAP1, SPC25, DCTN4, SRRM1, PSMD2, MOB3A, LARP1, MAL2, GPN1, TIA1, STAG2, VRK1, ATP6V1D, LRCH4, SDC4, ROCK2, CAPZB, IPO5, SLC37A4, ETNK1, RBM26, TRAP1, RBBP4, HK2, TPST1, SIN3A, EIF3L, MYL6, SERPINF1, PGAM2, ARPC4, TOM1, CPSF3, HDAC1, PUM2, SLU7, PYGB, GOLT1B, UQCRC1, SBNO1, SCAF8, RTN1, HNRNPF, RAB3B, CNPY3, PREP, MYD88, CASP3, NUDT16L1, LMNB1, CCNB2, FUBP1, STBD1, CLN3, DCAF7, NUMA1, PGK1, PPM1G, WDR70, DOCK7, DDX21, C6orf58, CENPV, ZMPSTE24, G6PC3, DPY30, SNX3, HBS1L, PTPA, MRI1, SQOR, DDX51, DHFR, PYCR2, DTNA, RAP1GDS1, DBNL, SERF2, DMAC1, AMT, DDX23, SCO1, PTCD3, WDR48, COPS7B, NAGK, HEXA, SMNDC1, PSMD7, SNRPA, PDXK, LYRM4, CERS2, SETD7, NOB1, AGPS, RNPS1, AP3S2, CLU, BCAT1, VMA21, PKD1, MED24, TNIK, EBNA1BP2, NAT8, NXN, SRP68, PCCA, ARL1, ALCAM, NDRG2, TRA2A, RXRA, HDDC3, GNE, SDSL, ADPRS, FLNA, PHAX, CDK9, TMED3, NUP85, UBR1, MRM3, PRKRA, SET, ETFB, RAB9A, TOMM40, CPSF6, MTCL2, ZC3H6, GBP2, DZIP3, PCNP, ALG3, PRDX5, INTS7, MACF1, LZIC, PTTG1, MYOF, CCAR1, GSTM5, FUS, TMX3, MCAM, SRPRA, NIPBL, NSUN5, CCN6, MPZL1, PAWR, EMG1, MPC2, EIF3J, STRN4, VAMP7, RBM8A, GUF1, SULT2A1, EPS15, UBA1, MTAP, ELOB, ITIH2, STX12, AP3S1, TBCA, COA1, RAB6D, MTPN, MGMT, RBPMS, SKIC8, MOB2, SACM1L, RFC4, EFL1, COQ9, CSTF3, VASN, LYAR, LAMP1, TUT7, PPP6R3, ABR, CHAF1A, VPS18, LSM1, LEO1, NHP2, FOXA3, MBD3, MRTFB, AKAP8, NDOR1, RSL24D1, EPS8, KAT7, PPP1R3A, MAPK3, DPP8, PABPC1, PECR, POLR2A, NPC2, MTMR1, CLIC4, U2AF2, TTI1, HDHD5, TPRN, WDR11, UBE4B, POGK, AAK1, SYMPK, TOP2B, SMC1A, DDOST, DDX52, ANO6, MT-CO2, PKN1, DERA, ERP29, UBE2T, TEP1, P3H1, RTKN, SREK1, HNF4A, ABI2, PFDN4, CDK1, PPCS, PPP6R2, UBQLN2, KIF1C, PCBP4, WDR5, SLC33A1, SNX9, TMED7, EHD4, ANXA1, PNKD, GINS4, ADAM9, WDR12, DNAJC19, CHTOP, CUL5, FMO1, ENAH, AMACR, SRPK2, CD99, H1-0, DHRS3, RAB23, AGO2, DDX6, MEA1, STX6, TAB1, PLOD3, APEH, BET1, SCD, PIGS, NOC2L, PYM1, XRCC5, ADH5, WDR18, TIMM13, ESF1, POLR2G, KRR1, PPP5C, CNOT1, NOMO1, PPP1CA, BAG3, COPE, TLN1, LPP, A1CF, PPIL2, CLP1, MTCH2, NUP93, KLC3, EXOC3, PIGG, RBM4, EMC1, PEF1, TRA2B, ARPC2, HAT1, DDX1, TBCC, HMGA1, DGCR8, HAUS2, GPX4, EHD2, G6PD, TNPO1, SAR1B, HIBCH, CWF19L1, KDM1A, GOLM2, STK3, TDRKH, ZW10, MLEC, MARK2, CNN3, HAX1, PELO, MESD, PSMD3, DHX9, PCIF1, LHPP, RCC1, JCHAIN, NEDD8, MSI2, BPNT1, PRDX1, UPP1, AP3B1, TRAM1, AP2B1, BUB3, NELFB, QTRT2, CDC23, MYO1B, HYPK, FLNC, SCYL1, PCCB, SUGP2, EXOC5, PTPRF, PARVB, PMF1, CD44, MCAT, ASPH, ARF1, SELENOI, CSK, CDC42EP4, RTRAF, RAB32, GSTT1, PML, FBXO22, BOLA2, UBXN1, SNX4, CLGN, COPS5, RIC8A, SMYD2, PCNA, ASCC1, CHMP3, MCM3AP, PRCC, OCLN, PTK2, RFC3, ZFP91, RO60, URGCP, LDAH, TPM3, AP2S1, CMTR1, CLIC5, RBPJ, ILK, BAX, LSM3, SPAST, EIF2A, STX18, STAP2, NPTN, MCM4, BUB1B, GMPPB, CTBP1, DHX37, AJUBA, CD2AP, GPHN, IPO8, PSMD6, POP7, GSTT2, TOMM6, AS3MT, CNDP2, PAK4, ACTN1, DDX20, AP1G1, SARNP, CROCC, EPN1, AGFG1, ZGPAT, WIPI2, CFDP1, EEF1B2, SUZ12, BROX, GSTM2, FN3K, BCAS2, MIPEP, ALG2, CD63, MT-ATP8, PPM1A, FAHD1, TEX10, NUTF2, VPS51, PAFAH1B1, INF2, UQCC5, MAVS, UQCRB, TSFM, RPRD2, PRDX6, NOL6, IST1, SPAG9, PPP4C, RTN4, HDGF, SUMF2, TOX4, TSC2, ASGR2, BCAM, FADS1, VAMP8, GPC4, MBNL1, UQCRH, APOA1, CASP7, STT3A, RING1, TBCE, VPS16, SNX6, BAG6, EPB41, CWC22, DNPH1, AASS, HOOK1, SMC4, DHCR7, AP2M1, BTD, EIF3C, SNTB2, ADD1, GAR1, PSME3, PURB, ATG3, ARMC1, LBR, NOP53, RAB18, NME1, TAOK3, TJP2, BLM, RCL1, GALM, ABCF2, YAF2, NPC1, UBR5, CIAO2B, GSK3B, GRB14, SRSF4, LGMN, ASCC3, AHCTF1, IGBP1, AGL, ARL3, RAB34, EEFSEC, VPS52, CLPP, PTBP3, SKIC3, MED23, TCAF1, PAK2, NUDT21, TMOD3, UBE2I, OAT, EIPR1, SPIN1, GABPA, C2, CD276, LEMD2, BPNT2, P4HB, NSF, EIF3I, SOAT1, MT-ATP6, TOMM22, ICAM1, RALA, GCHFR, CENPB, STRN3, TMBIM1, IAH1, DGUOK, STMN2, PNKP, IPO4, PCBP3, DIDO1, TBK1, CPT1A, EXOC6, RCE1, SLC25A10, SAR1A, GHITM, FANCI, ERF, PGM2, UFL1, MMAB, PTGES2, HMGB1, DDHD1, NFKB1, AMBP, ERG28, EMC2, EAF1, RBM12, AOC3, ERCC2, DNM2, TUBGCP4, ECE1, RPTOR, GLDC, HNRNPR, DDX27, ATG9A, YIPF4, ANXA13, SRCAP, SMAD2, DBR1, MED25, AAAS, CCNH, LAMB1, PHB1, VRK2, CPNE1, CYB5B, ACTG1, VTA1, UBAC2, CHKB, SDHA, GSTM3, KIF4A, HEBP2, MLH1, EGFR, PTH2, WIPF2, HAUS3, PHF14, OVCA2, ACADS, LIMD1, HBB, NUP54, MMGT1, ATP6V0C, MED1, SEPTIN6, SHQ1, SUPV3L1, PFDN5, RBMX, ATXN10, AIFM1, CNBP, UFC1, DDX5, TSEN2, KCNIP3, SRSF6, SCFD1, RAC1, CYRIB, HNMT, TRMT11, ASAH1, UBE2C, HSF1, RAE1, ABCF1, CIAO1, PPM1B, CCN1, APOBEC3H, TRMT1L, UBTF, IDI1, TWF1, TSR1, ANXA9, NAT14, ATP6V1F, GMDS, NSUN4, COX7C, ASH2L, PRG4, C1QBP, LACTB, STOM, CRK, BID, LIMD2, SEC62, SAMM50, DCTN1, TXNRD1, CPNE3, DDX28, COA7, KIFC1, GLMP, ECT2, UBL5, POLR1E, UCHL5, MMP14, PPOX, SND1, UAP1, HDDC2, DEK, OSGEP, SKP2, RAD1, EIF3B, NRM, MRE11, ERH, PLCB3, PDIA6, CPVL, ECPAS, PKN2, OPA1, SRPK1, PABPC4, YAP1, CDC5L, GHDC, PRKDC, UCHL3, UTP25, STX5, RDH14, H2AC25, ARCN1, FRG1, PUS7, CCS, STX17, GLOD4, STK39, PRR36, SF3B3, CD320, FOXK1, AP5Z1, ELOC, MTA2, BET1L, PSMD1, TRMT1, TXLNA, SMG9, ICMT, DNMT1, YLPM1, GPD1L, PLIN3, WIZ, NUP37, DCUN1D1, REEP5, PWP2, PPT1, ARF6, YIF1B, NGEF, VPS25, STIM1, NOA1, ZMYM4, KDM2A, DDAH2, SRSF9, KDM3B, TTC27, RXRB, CDK7, PPME1, SKP1, UBL7, NELFA, PAIP1, TOR1B, ITPKA, BZW1, PSMG1, UFSP2, SLC30A9, CRKL, SGPL1, HEBP1, WDR26, NCDN, AHSA1, APH1A, SON, UQCRQ, PALLD, DPP4, HLA-A, FADD, RTCA, RRP1, IKBKB, PMM2, HMGN2, TPM1, PAM16, DHX15, DDX18, GAK, GALE, TMX4, PALS2, WAPL, GPAA1, LAMP2, RBX1, LSG1, EPHA2, COPG2, NF1, SRPRB, CBR1, GALT, SNRPD1, CDC27, ORC3, ASF1A, IRF3, PDCD6, KIF22, DDI2, ACOX3, KTN1, TM2D3, TIMM23, ASGR1, OS9, DYM, SETD3, ATG7, NBEA, ELAVL1, TPD52, APTX, DHX36, TLE1, MYO6, CEPT1, PYGL, RAB13, SF3B1, INSR, KANK2, LAGE3, TRIM5, RIF1, CCAR2, GYS1, ECSIT, UFM1, TYRP1, AAR2, LSM8, CLN6, MED16, QDPR, ADNP, CSE1L, NFU1, MED14, SRP54, VPS29, MCM7, FNTA, PPWD1, FMC1, PIAS2, SYNRG, HPRT1, SLC46A1, NACC1, PAK1, RRAS2, XPO1, RAB4A, PEPD, NQO2, VPS4B, DEGS1, LSM4, RAB3A, G3BP2, SPC24, AQR, POLR1G, GSTK1, DHX29, SPTBN1, COPZ1, LEMD3, GGCT, ILKAP, VAC14, ARRB2, EMC7, KMT2A, FGD4, PRC1, PEA15, NSDHL, PSPC1, TPMT, CEP43, MBNL3, HMOX1, THOP1, CBX8, PARG, PSME2, VAMP3, VASP, NUP88, COMT, CDCA5, MSRA, PANK3, NOC4L, HNRNPD, NTPCR, STAU1, SENP3, NEMF, FKBP9, H1-10, LIN7A, RIDA, PPIL1, ATP5PO, POLR2C, DESI2, ZFR, DDX42, DNPEP, CALD1, ROMO1, PRPF19, STAM2, BCAT2, LIN7C, PDE12, UBXN6, PSMG3, TOR4A, NONO, RHOT2, GSX1, SNX5, SUMO2, CASP8, CYB5A, COPS6, NUDT5, PACS1, SPG21, RCC2, GIT1, GCSH, RAP2B, WRAP53, RSU1, CUTA, GATB, PEX19, AP2A2, INTS5, SERPINA1, AP1M1, ESRP1, PHB2, CNOT7, MCM5, MCCC2, AP1B1, PNPO, PARVA, HOOK3, TIGAR, TMA16, CIP2A, CBL, TOP1, RBMS1, COX6C, SLC31A1, PDS5A, KIF5B, CLIP1, POLR1C, PRPF31, SCLY, IMP3, SPAG5, SYNC, CRIPT, SRSF1, SLTM, HMGB2, NSUN6, DDX41, AATF, PARK7, PKP2, PRRC1, DCTN2, CBX5, STAT2, DPP9, FKBP5, GRB7, U2SURP, AVEN, DDX24, P4HA1, PEX5, CDV3, TP53RK, PDCD11, ILF2, PBX2, EBP, UBE2Z, CTSA, NOP10, FN1, SUMF1, SNX18, NCOR1, RBM3, PIN4, PLS1, STAM, DPH5, HSDL2, HTRA2, STT3B, CUL2, SMC3, THYN1, ATG4B, SPAG1, PUM3, ADRM1, RAD9A, CSRP2, LSM12, HGS, AKAP1, STK24, WBP11, MICU1, PVR, DCTN3, DHX34, EIF3E, ANXA3, TFAM, ARF4, TSNAX, GRSF1, MCM3, AAGAB, THOC5, GMFB, LAS1L, ELOF1, BAG1, RPE, NUCKS1, ANXA2, MCU, C5orf15, ESYT1, NELFE, SORBS3, MEPCE, TSLIG1, NIT1, PDIA5, PPIC, ENSA, GGPS1, RALY, APEX1, EIF3F, CHD4, NUBP2, BRD4, TBCB, AIP, MDC1, ZFPL1, EXOC8, PHF23, DDX49, TKT, FAF1, PHGDH, OXA1L, NAA10, PDIA3, GALK1, NASP, BTAF1, TXNL1, UHRF1, SAP18, CNN2, SEPTIN8, SUGP1, PIGK, MFAP1, NAA15, CTR9, TAF7, UBA3, SCO2, HNRNPK, SLC30A7, IMPA1, SLC1A4, KIF2C, HGSNAT, ENPP1, MTARC1, NEK9, BCL7B, STRAP, ERO1A, WASL, RFC2, CIRBP, HID1, AURKA, ARIH2, COG4, STUB1, HNRNPU, PSMD5, USO1, TTC1, PPIL4, CNIH1, NADK, DDX47, RPAP3, VDAC1, HGD, CHD1L, TIMM50, MSH6, SPG7, COX11, CDIPT, GNA13, RGS11, ERVMER34-1, TELO2, RACK1, ZPR1, TRIP10, VPS45, ALYREF, CHMP7, MYDGF, MOB4, RPA1, ACBD3, EXOC4, ECI1, AHR, FIS1, DHX38, VAMP5, EED, COPB2, CPNE8, MYO5C, CYCS, CTBP2, FTO, PSMD8, COX5B, CD59, DCK, PGP, TMED5, HUS1, STAU2, ACOT9, ORC5, ACSS2, OSBP, RAD50, PPP1CB, FBXO7, GFM1, UBAP2, RPIA, HUWE1, PGM3, WDR36, API5, FRY, RBM14, YIF1A, YIPF3, BRD3, ISOC1, LIMS1, ERP44, BAG2, CDC42EP1, RIOX2, JMJD6, ITPA, FIBP, COQ8A, LTV1, MKRN2, RNF31, VAT1, MED20, CELF1, ACY1, TFB2M, RBM34, QSOX1, TPM4, TOMM20, TFRC, CAND1, C2CD5, SAFB, XAB2, GANAB, TACO1, PXMP2, RAB5C, RAB1A, STAT1, PLD3, EEPD1, ECI2, CHKA, JTB, CISD2, RAB10, TIAL1, EIF2D, AUP1, HSD17B10, RHOG, ANO10, SRP19, SPCS2, PLCB1, MAP7, COX20, ADH6, BLVRB, DMAP1, MDN1, TXNRD2, PREB, THOC1, GNAI1, CADM4, PGM1, MCL1, SMU1, BZW2, UBE2O, LSR, SEPTIN7, PIGU, MTX1, IDH3A, RRP1B, GNS, CENPU, CASP4, RBM10, PA2G4, MCMBP, MGME1, COTL1, FLRT3, NAA20, LAMA5, NOC3L, WDR33, GIPC2, RAB5A, CKAP5, HDHD3, SMC2, SRRT, TPT1, EP300, ARPC5, ALDOC, GLIPR2, STIP1, DDX55, HNRNPM, GTF2I, RPN2, TPP2, DLD, ATAD1, STK38, ADK, AVL9, PLK1, OPA3, HCFC1, GBF1, ENY2, DMD, GNPAT, IPO11, MSH2, GRHPR, PPP1R12A, TOE1, RTF1, RAP1A, DFFA, CSNK2B, S100A6, EXOC7, RAB21, KDSR, RBM28, FBXO3, MBNL2, ETHE1, GNAI3, SYVN1, CBR4, CPSF2, CBX3, PSME3IP1, ACOT7, PON3, DUS3L, UBE2H, GAMT, EDC3, VPS4A, SOX13, PIGN, MLLT1, ATRN, CCT6A, RPA2, CTCF, ACSS3, SFXN3, RAB2A, COBL, MYORG, NOP9, RAB12, TNPO2, PROX1, UBXN4, YIPF6, APOC3, AIMP1, CDC73, ARFGEF2, CUL4B, FLNB, RHPN2, STMN1, ERAL1, NUDT9, PDZD8, HNRNPL, MRS2, MAP2, SMYD3, STAT3, RDH13, NMT1, PEX13, SRP72, CPSF1, TLCD4, ABCF3, ABCD3, CNPY2, F13A1, DGAT1, RBM33, FXR1, CDK6, IPO9, NME2, TPD52L2, DCDC2, POLR1F, AHSG, CERT1, TRIM24, IGF2, GRWD1, SNX2, BLOC1S1, ARL8B, ALDH18A1, HSPB8, EIF1, PCM1, NUDC, HACD3, EIF3H, WDR4, PARN, TSEN34, DAB2, HMGN1, TFB1M, KANK1, HAUS6, APOC1, MYO1E, PUF60, SRRM2, LMAN1, UBE2S, ALDH5A1, AHCY, TRIR, CDC37, PDIA4, DKC1, RAB1B, KPNB1, TTK, TCF25, UTP20, RAB14, IFI30, UQCRC2, ORC2, CSRP1, ABCB6, GCN1, TRRAP, BOP1, SCAF4, PUM1, MBOAT7, KEAP1, UNG, NFKB2, CPSF7, PELP1, TFG, PPIB, RAB3D, TEX30, RAN, TCEA1, USP9X, XPO4, AACS, SVIP, LYN, HIC2, MTCH1, PON2, PLOD1, CRIP2, ACSF2, LCMT1, PRDX2, URM1, FABP1, REPS1, COX5A, SCRN1, ABT1, UBXN7, PIN1, PDPK1, CNOT3, RDH10, TRIP4, PHF3, CDK5, SLC30A5, MYLK, ANK3, NUDT3, UBA5, RRM1, GLTP, PISD, MOB1A, VPS50, HMGB3, RHOC, BPHL, TBP, ISYNA1, NCKAP1, PARP1, HDHD2, TES, MEX3D, ILF3, IDH3B, HTT, TUFM, STK26, OPLAH, ARF5, KYAT3, EMC4, DVL2, GNB1, ALDH2, MFF, HYOU1, RBBP6, RBM39, COPS4, HLA-C, LSM2, ZNRD2, FOXP4, ATG13, LARP7, PCLAF, GPN3, PRORP, ORM1, XPO7, TCEA3, SMG5, RAP1B, UFD1, RRP15, FAF2, PHRF1, MCM2, EXOC2, MAP4, GNA11, LMNA, RTL8C, MTA3, MYH14, UBE4A, PCID2, FUBP3, NFKBIE, ECH1, FAM3C, HCCS, CASP6, WDR1, AURKB, RCC1L, LMNB2, TTC38, NCLN, SNX1, GRB2, WFS1, SSRP1, PGAM5, FLCN, FLII, VDAC2, LDHA, FNTB, YRDC, UBE2K, PEBP1, PABPN1, DAG1, SRSF7, HARS1, GALK2, RBM47, SSBP1, GTF2B, ALG1, SYAP1, CLINT1, PTAR1, ELP3, HADHA, MBTD1, TMUB1, APOO, VPS41, NAT10, NBN, TRPM6, MTARC2, ADAR, MTX2, CARM1, BANF1, LARP4, PMVK, CSDE1, LRRC1, MGRN1, GGA1, FBXO2, DIS3, SNRPD3, MYO1D, RAB7A, MAGOHB, KLC1, RFT1, STX4, ETFA, AP1S1, TOP2A, UCK2, GSDMD, ARL8A, CUL4A, CCZ1, RBM15, CNOT2, KLC2, ANXA4, NDRG1, OXSR1, HELLS, SAE1, CHD8, SNX17, CMC2, PEX16, TRAF6, TASOR, MTOR, NEK7, TRAPPC14, FANCM, NFXL1, POLDIP3, LAMB2, POGZ, DCPH1, ABI1, RBM27, CUTC, PSIP1, COG5, FSCN1, AP3D1, PTBP1, DPM3, PTGR2, HDAC2, IVD, HACL2, CCNK, GPX1, RFX5, TGM2, NRP1, TMX2, ZNF24, TAF5, ARHGAP45, AGRN, MTA1, JAGN1, HAGH, NOLC1, AIMP2, AGFG2, NXF1, PSMF1, TECR, RGPD5, ISG15, BDH2, RBM25, FXR2, BCAR1, PPIP5K2, ITCH, UQCC3, INTS11, RRP7A, CHMP6, SULT1A1, UXS1, SMYD5, SHOC2, PTGFRN, BMS1, RFC1, CCNA2, CDK4, CHERP, VAPB, RUFY3, EIF3G, RAB8B, HLTF, EPPK1, RPP30, SMARCB1, XRCC1, MAIP1, ZC3HC1, TRIP6, BLMH, NMD3, ERCC3, IKBKG, DOHH, RAB6A, RUFY1, LYRM7, SNW1, DAXX, NPLOC4, GNAI2, GGH, DCXR, CD81, KIT, FKBP8, RPN1, ACSL4, KIF11, TBL3, SPCS3, ACACA, EMD, NOSIP, GMPR2, OGT, CHMP5, MECR, COPS7A, CIB1, TRAF2, ROBO1, RAD21, PHC2, MIX23, SEPTIN3, EIF3K, GIPC1, RMP64, ASNS, KIF2A, FABP5, GSDME, GAA, EMC3, PDCD2, GLYR1, MAT2B, SEC63, PSME1, PRPF3, RNF40, HM13, BTF3, ISOC2, ESYT2, STX3, LDLR, DDAH1, RAB8A, SURF4, MCFD2, PGPEP1, SLC30A6, FGFR4, IWS1, VAV2, BCAP31, OSTC, UBA6, OLA1, OTUB1, GSTO1, CCNB1, OGFR, KIF3B, PMPCB, GPC3, RIPK1, GNAQ, DDX56, PALM, MEMO1, NIT2, NOL9, AP1G2, EEF2, ATP6V0A1, SDHB, ARMC6, RBM42, TNPO3, EDF1, NOP2, PGAM1, BIN1, VDAC3, PTK7, UQCR10, MON2, TMED1, CD47, TKFC, PBK, GGA3, TBL2, PIGT, GAS2, EEF1A1, MFN2, RTN3, POLR2I, PFDN2, HIP1, WDR6, IMP4, IPO7, PBDC1, ITPR3, EEA1, PLIN2, INTS10, DHX8, DIP2B, RPP40, AIDA, CDS2, RPL14, NUP43, PSME4, NUP50, BRCC3, DAD1, SAMD1, PLOD2, NUCB1, EWSR1, ARAF, MAGT1, PRSS3, B3GALT4, HMOX2, SUPT5H, NPM3, GET4, LSS, HEXB, SSU72, UBL4A, RNASE8, AGK, ANXA5, PPIA, DNM1L, PARD3, SURF1, EIF3D, SNRPD2, NUP98, PNPT1, SCYL3, APOA2, DLG1, ACSF3, PI4KB, PLPP6, CD151, UTRN, HSPA9, SYNE1, RFC5, PPID, BCCIP, LMAN2, PANK4, TRIP12, RBM17, COPA, MCM6, LRBA, FARP1, TMX1, PSMG4, ATG5, MCTS1, BUD31, GNAS, SBDS, DHX30, TPR, GSG1, SCP2, UBE3A, NID1, H2AZ2, POP1, XPOT, TIMM22, PPP4R2, CLYBL, COPG1, NAA25, NLE1, PPM1F, PRMT1, SNX8, PPIG, TRIM28, ACSL1, VPS35, BAZ1B, CNPY4, SF3A2, EXOC1, SUPT6H, NAA40, WDR82, ATP5MG, PALM2AKAP2, SNTB1, EIF3A, RAB5B, SRP14, GNL3, PI4KA, DCTN5, CHCHD4, CASP2, GGA2, MCCC1, DHX16, SLC30A1, HINT1, NAA50, ACADM, HACD2, SEC13, PLCG1, CRADD, DDX3X, INTS9, CLDN1, TMCO1, ONECUT1, ODR4, MYG1, ANXA11, CSN2, EMC8, UBE2M, PDCD4, NRDC, NUCB2, ARPC3, CYBC1, PTMS, P4HA2, TLN2, CDC42, ADPGK, HKDC1, LUC7L, NTMT1, GOSR1, NRBF2, HIP1R, KIFBP, ZMYM3, RRBP1, CALR, DDX17, PEX14, NSUN2, NT5C3A, RAF1, COPS8, LIMA1, RABL6, COA3, ACAD9, LAMC1, PATL1, NUFIP2, SSH3, RHEB, SHC1, TOR1A, SCFD2, NUBP1, MANBA, CTDP1, SUN2, DECR1, CNNM3, FEN1, PDS5B, RER1, TRNT1, LSM6, MGAT2, CANT1, RMDN3, UTP4, PEG10, UPF1, DPP3, RCOR1, VPS53, MOV10, STRBP, PRDX3, HSPB1, KTI12, GOPC, PDCD5, FLOT2, MOGS, CLPB, GPX3, COPB1, SFPQ, ACOX1, FBLL1, PLIN4, THOC3, SYNJ2, ALG5, RRP12, GNPNAT1, EZH2, PIAS4, ALG6, SRC, ASH1L, DAPK3, GNB1L, STX16, VWA8, PCBP2, PRPS1, FAS, FLOT1, COIL, PBRM1, PAF1, VAPA, XPO5, CHP1, ARL6IP5, MIF, PZP, TAF15, EMC6, SMTN, TRMT61A, TACC1, LETM1, DERL1, MEFV, ERMP1, AAMP, MGAT1, AGTRAP, ACAT1, ALDOA, IFRD1, EDC4, MIA2, JAG1, ABCB7, ST6GAL1, TSN, RBM22, GCDH, AMPD2, RDH11, CUL3, SLBP, MRTO4, DCPS, TMED2, WNK1, RTCB, NPM1, MYADM, WDR77, PDPR, DHRS7, DENR, ARL2, GET3, SEPTIN9, LTN1, NAMPT, PLEC, PPP4R1, PSMG2, TOMM34, CAP2, STX7, OXSM, IDH3G, COG7, RALB, CARF, EGLN1, CSTF1, ANXA6, DSG2, NOP56, NOP14, NUP35, TIMM29, SMAD5, TRMU, SF3A1, PRDX4, CCL20, GLRX3, RNF5, APMAP, PNO1, FDPS, CLPX, ERAP1, IGF2R, KNTC1, TRUB1, MATR3, CSN3, TIMM44, MPI, HNRNPC, PLD1, CCNT1, PRPS2, EEF1D, APOB
